Paper: PMC6141466 (part 2 of 3)
Source: Rummagene, which extracts columns of genes from supplementary tables. Genes are given as human symbols even where the study used another organism, and not in the table's order.

Column: 41467_2018_6162_MOESM7_ESM.xlsx-4_-_Sig_CNAs-Unnamed_28
Caption: Supplementary Data 4
Genes (1941): GPR37L1 TAF1A LIN28A SYF2 DYRK3 SFN GALE VPS72 SYT6 PRELP DISP1 PPIH RHOU BGLAP AKNAD1 CELA2B FCRL6 SLAMF7 INTS11 TNFSF4 EIF4G3 ENAH SPRR3 TTLL10 GPR61 UBL4B ZNF644 UBE2U AMPD1 ECHDC2 OR2T35 MICOS10 TNFRSF14 GPR88 NEXN GJB4 ARHGAP29 FAF1 SPATA6 SCYL3 SRRM1 GPR137B VCAM1 OR2T5 TXLNA CHIA LRRC38 FBXO44 HDAC1 AGMAT C1orf115 LCE3C ATP6V0B TCHH TMEM183A INTS7 PCNX2 LENEP NCF2 MIA3 OLFM3 TMEM35B RO60 GJA8 OR2M7 ZNHIT6 MIIP OR2M3 OR2T2 LRRC40 GGPS1 GPN2 MRPL20 HAPLN2 SRSF4 SLC30A1 SHCBP1L BCL2L15 ATP8B2 CDC42 C1orf162 OMA1 TP73 LUZP1 FCER1A IRF6 NBPF6 NSUN4 GPATCH2 MNMIP1 RUNX3 PRPF38B PRAMEF22 DPM3 ARHGEF10L CYB5R5 PARS2 TMCO2 CD53 MAPKAPK2 CFAP74 NBPF11 KDF1 THEM4 CCDC24 AKT3 OR14C36 LCE1A LSM10 APH1A UBXN11 CCDC18 BRINP2 S100A8 LRRC52 IL20 KDM5B GMEB1 RC3H1 RGS2 CTSK YY1AP1 TRAPPC3 H2AC20 SRSF11 TMEM240 RXFP4 MTARC2 PODN TXNIP SPTA1 SLC30A2 RTCA TNNI1 BCAS2 RNF187 TCEA3 LAMC1 SLC16A4 LEMD1 ZNF678 TLCD4 PRAMEF10 SFPQ COP1 CFAP126 TMEM79 SRP9 NID1 VN1R5 KIF26B PIGM SCMH1 TRMT1L LCE2B UBE2Q1 GSTM3 RNF220 LAMTOR5 SLAMF9 S1PR1 KRTCAP2 DMBX1 FASLG HRNR PPFIA4 ANKRD35 TAFA3 FIRRM DMRTB1 OR2T11 ZYG11B PER3 PGBD2 ADAM30 MROH9 SEMA6C SYTL1 EFNA1 TDRKH RHBDL2 MACF1 SNAP47 VPS13D KANK4 SPRR2E EDEM3 PPOX LAMTOR2 PTCH2 KLHL12 OTUD7B HCRTR1 CSF1 IRF2BP2 F5 CDK18 NBL1 CGN NUAK2 KCNK1 PRDX6 DARS2 USP21 AHCTF1 CFAP144 BOLA1 EPS8L3 GBP2 ZNF436 TNFSF18 PLEKHN1 FRRS1 DNAI4 FAM131C RCC2 DENND1B TNFRSF9 NEGR1 CFAP45 PLOD1 ZNF593 UBAP2L OSCP1 LEFTY2 FCGR2C FLAD1 NT5C1A LCE3A XPR1 TNFRSF8 YTHDF2 LRIG2 RAD54L PRPF3 OR2AK2 ST7L GUCA2B NPR1 FAM20B MEGF6 NBPF10 PITHD1 CIART ITGA10 SETDB1 ZNF697 C1orf146 PSMD4 H3-3A WDR77 PHF13 DCST2 ALDH9A1 TINAGL1 ACTA1 CCDC17 BRINP3 GIPC2 PLEKHA6 DPT TMOD4 NPHS2 FCER1G TMCO1 ELAVL4 RAB13 HTR6 CLDN19 CTRC OR10R2 OR2T27 NDUFS5 PUSL1 C1orf210 GABPB2 RRAGC DENND4B GUK1 GUCA2A SUSD4 LY9 LCE2C ARPC5 IQCC RNASEL COQ8A ELAPOR1 LCE3B KLHL17 LRRC39 IBA57 EMC1 BCL9 SYT14 PLD5 BEST4 RHOC PIP5K1A MPL ZFP69B ADAMTSL4 FPGT-TNNI3K TAS1R2 UTP11 PLK3 NFASC LURAP1 XKR8 TNNT2 HS2ST1 ZMYND12 CYB561D1 B4GALT3 IFFO2 AGO3 OR13G1 NLRP3 SNRNP40 NUP133 CRYBG2 SIKE1 RPAP2 C1orf50 UQCRHL POMGNT1 SELENON PPP1R12B CRCT1 ATP2B4 PUM1 KHDRBS1 TDRD5 MUL1 EXTL1 S100A4 RNF2 TOR3A FNDC10 AGTRAP NDUFS2 CREB3L4 TBX15 H4C15 SPATA21 UQCRH FOXD2 DSTYK OR2G6 CFHR3 URB2 TAF5L IL19 WNT2B DAP3 DHRS3 RASSF5 SIPA1L2 OBSCN MAP10 CEP104 SLC2A7 PERM1 C1orf52 OR6N2 EIF3I WDR64 RAP1GAP SRARP CRNN TAGLN2 TATDN3 SKI FAM110D MNDA RGL1 NMNAT1 SYPL2 ZC3H12A GPA33 TMEM52 SLC9C2 PSEN2 PEF1 LEPROT DUSP10 ZNF496 SLC9A1 H3C13 RALGPS2 GPR52 RPS6KA1 RGS21 PINK1 NGF ENO1 C2CD4D PIK3CD SPOCD1 FABP3 SPAG17 KCTD3 IGSF8 B3GALT2 PRAMEF8 MMACHC DCLRE1B ZBTB17 PAFAH2 MGST3 CKS1B DOCK7 MAD2L2 NAXE ADGRL2 SMG7 GLUL LCE5A SLC25A44 SEC22B FAM76A AP4B1 COL16A1 RYR2 ESRRG UBE2T OR1C1 SYCP1 GON4L GPBP1L1 PGD H2AC21 SORT1 SSU72 FLG2 PARK7 TMEM234 PTPN22 SCP2 CLCA1 ZRANB2 RNF19B PABPC4 RASAL2 B3GALNT2 PRKAA2 PDZK1 DUSP12 CDC20 DFFB ZDHHC18 FCGR1A SLC44A5 FOXD3 DNAJC6 KIAA0319L RUSC1 H2BC21 PIK3C2B PDZK1IP1 METTL13 LCE1C C1orf54 OR2T4 LGALS8 MTF1 ARV1 LYPLAL1 CAPN8 CALML6 DNASE2B MDM4 PTAFR MATN1 LEFTY1 OR14A16 FCGR2A CDCP2 SLC2A1 PRAMEF9 PLEKHO1 EXO1 TSPAN1 CTBS TSTD1 RGS8 PRAMEF13 ZC3H11A ICMT AMY2A PPCS H4C14 LRRC71 ZSCAN20 AUNIP FMO4 HSD3B1 SLC26A9 SLC45A1 GBP7 HSPG2 HMCN1 CTTNBP2NL ROR1 DRAM2 TRIM46 H3C15 BSND SUCO HOOK1 EVA1B PTGFR SRM MYBPH HCN3 JAK1 CR2 SLC45A3 AIDA HIPK1 PYHIN1 CCDC190 ACAP3 GABRD H2AC19 ZNF695 IARS2 APOA2 SLC6A9 RGS4 HES3 MAP7D1 PHACTR4 RSBN1 UTP25 CD2 PRDM2 AMPD2 SCAMP3 FHL3 KDM1A ERO1B HTR1D DYNLT4 LCE1B NEK2 KLF17 NOL9 AKR1A1 GSTM5 DPH5 OPTC ADGRL4 TEX35 RBP7 OR2M4 AXDND1 IL24 PSMA5 OR2T12 TSLIG1 PADI4 SOAT1 CHRM3 RGS16 SH3BP5L THEM5 SELENBP1 RPE65 FAM89A NBPF1 ADPRS VWA5B1 ATP13A2 ABL2 RHD PANK4 TGFBR3 ARF1 DLGAP3 TSNAX EFCAB14 PPIAL4D PSMB2 RPS27 SMCP OR2L3 MRPS21 ORC1 TFAP2E ECM1 PLPP3 YRDC CASZ1 COA7 ASAP3 ENSA CD1E CEPT1 RNF186 LAD1 C1orf198 PTGER3 SPRR1B WNT4 COPA GADD45A AHDC1 OAZ3 CAP1 RCSD1 EFNA4 ARHGEF2 UBE4B CEP350 SZRD1 SMAP2 SELL INKA2 SRSF10 FCMR PLEKHG5 LRRC8D TP53BP2 CIROZ HHAT FCRLA RPA2 PI4KB CPT2 ERICH3 SH2D2A CHIT1 CNST CSDE1 DUSP23 NBPF15 C1QC TUT4 CRB1 GJB5 ZFYVE9 RIT1 PRDX1 USP24 NR1I3 TTC13 PCSK9 TRIM62 PLA2G2C PIAS3 S100A14 WNT3A TTLL7 UBE2J2 MFAP2 PTBP2 OVGP1 NBPF4 TOR1AIP2 INPP5B LINGO4 SNAPIN PHC2 FBXO42 GCSAML ZBTB18 ILDR2 MCL1 ETV3 POU5F1B C1orf116 FCRL4 CD34 ELOA ST6GALNAC3 GPR153 ATP5IF1 RNF11 UBR4 ABCB10 JTB CATSPER4 TNFRSF1B ZNF672 LAX1 ACTRT2 TRIT1 STPG1 MYCBP SHE MCOLN2 RPRD2 MRPL9 ZNF648 CZIB ALX3 WDR47 SPATA17 ITGB3BP S100A7A DDX20 NCMAP C1orf226 MAN1C1 GNL2 RCAN3 IFI44L CREG1 SPRR2B PRPF38A APCS RIIAD1 CFAP276 FCRL3 CAPZB MRPL37 INSRR CDK11B CIMAP2 IVL SLC22A15 BTG2 H2AC25 GJA4 PRAMEF12 SLC1A7 USP48 CMPK1 DDR2 GARIN4 CTH CHD1L AHCYL1 KLHL20 AADACL4 HFM1 ELK4 SCCPDH S100A2 IKBKE PTPN14 EPHA10 ARID4B GJC2 IGFN1 ABCA4 ADORA3 NIT1 HMGN2 TMEM50A ID3 MASP2 FAM78B CR1L H2BC18 CFAP141 KCND3 LHX8 CDC7 WLS FUBP1 OR6N1 DR1 PLA2G2A ATP1B1 CDKN2C SYT11 MORN1 KPLCE EVI5 AMY1C NME7 OTUD3 DCDC2B CRTC2 PLA2G2E CENPF TBX19 SSR2 RNPC3 CD1B STX12 LMOD1 TTC22 RABIF PADI2 PROX1 FUCA1 LDLRAP1 SF3B4 TAL1 MTMR11 ANP32E ZMYM1 CDA RPL11 SLFNL1 NOC2L LRRC41 NPHP4 HMGCS2 FBLIM1 F13B CLCA4 RLF RER1 KIF2C DNAJC11 OR10J1 DEPDC1 SPRTN ETNK2 GPR25 MOB3C PPT1 ZNF362 CCSAP NECTIN4 S100A12 SLC71A1 STX6 DNALI1 KIF1B RNF223 GNAI3 NRAS PTPRF FAM151A TMEM69 MRPL55 KYAT3 RUMY2 NES PADI6 ZBTB41 DDOST PRMT6 SLC27A3 TNFRSF18 FOXJ3 LHX4 POLR3C FCRL1 GBP6 ENTREP3 LAPTM5 CNR2 PRSS38 OR6K2 FCGR2B CNIH3 OR11L1 EPHX4 GBA1 H2AC18 NBPF9 S100A11 SPATA46 LIN9 UAP1 UBIAD1 PDC CD5L NUF2 BCAN KCNC4 CSF3R TPRG1L LBR CLCN6 HPCA IFT25 PRAMEF11 SLC30A10 TNFRSF25 HEYL RRP15 CD1C STXBP3 RSRP1 CLCA2 NDC1 NADK TMEM59 GALNT2 HSPA6 KISS1 RSPO1 ITLN1 SEMA4A ADORA1 CAPN9 FH SH3BGRL3 DMRTA2 SESN2 CEP170 H6PD CHRNB2 THAP3 OR2M2 FNDC5 POLR3GL SLC25A24 ACADM FCRL5 SMG5 PRR9 MINDY1 GPX7 OR10K2 FBXO6 TIE1 EFCAB7 SLC35E2B CEP85 ZCCHC17 DNAJB4 GJA9 CYP2J2 VSIG8 KCNJ10 F11R RHEX DESI2 MUC1 ARHGAP30 HHIPL2 PHLDA3 RFX5 FHAD1 USP1 C1QB KPNA6 IGSF3 IL23R PALMD SF3A3 USH2A PATJ LCE2D CIMAP3 PRAMEF7 ATAD3A KCNA3 FBXO28 REN KIAA1614 CAPN2 WDR3 ST6GALNAC5 PPIE BLZF1 DAB1 S100A7 C1orf53 SH2D1B OR6Y1 IFNLR1 DMAP1 EPB41 TBCE ZYG11A S100A10 GNG5 KHDC4 FCRLB HNRNPU KIFAP3 BRDT LAMB3 MTFR1L CASP9 TGFB2 GSTM1 PPIAL4C ELOVL1 ADAMTS4 IQGAP3 HJV NOS1AP PLA2G2D TNN RHCE MARCKSL1 PRCC FMN2 PLXNA2 MUTYH TCHHL1 CD1A TSHB POU2F1 NCSTN SNRPE CCDC163 ATAD3B HNRNPCL1 LRRIQ3 IPO13 AGRN INTS3 MED8 NTRK1 SYDE2 GPHRB ISG20L2 OLFML2B DIPK1A FGR PLCH2 TM2D1 ZNF691 MYOC TIPRL SLC6A17 CACHD1 GTF2B TTC4 CHI3L1 MLLT11 FMO1 OXCT2 PLPPR5 ANKRD45 ETV3L ANKRD65 FLVCR1 ARHGEF16 HSD3B2 CNIH4 SLC5A9 DRC8 TSACC ODR4 C1orf105 MEAF6 HIVEP3 SMIM12 CTSS CCDC30 PDPN NR0B2 GNPAT ATP1A4 TMEM82 VANGL1 VANGL2 BPNT1 BATF3 SH3GLB1 MRPL24 ADSS2 ATF3 OR2L8 EIF2D CA6 OR10J5 STRIP1 TNR AGO1 LCE1F TTC39A TAS1R1 CNKSR1 ZFP69 TOR1AIP1 EYA3 C8B AGBL4 HES2 GJA5 AMY2B CFH EFHD2 SNIP1 ASTN1 PRAMEF20 HSD17B7 CSMD2 TOMM20 MPC2 PRAMEF19 MED18 BROX RABGGTB S100A16 NECAP2 PEX19 OR4F16 GLRX2 UBQLN4 CRP PSRC1 TIPE2 LCE3D COL9A2 PPP1R15B CTNNBIP1 LCE6A PTPRU MAST2 CDC14A JUN SPSB1 P3H1 OR2G2 ZBTB7B TEX38 CYP4Z1 PLA2G4A METTL25B CLSTN1 GBP4 F3 KLHL21 SLC60A1 MYOM3 CFAP57 PRAMEF1 FCGR3B LPAR3 OR6K6 FDPS MMEL1 OR2W3 BCAR3 RAVER2 YIPF1 STK40 PRRC2C HORMAD1 SDF4 RGS1 EXO5 BTF3L4 STIL FAM43B ATG4C RPS8 OLFML3 S100A3 MIXL1 HYI WASF2 MECR ADIPOR1 S100A13 PADI3 TMEM278 HES4 TMEM54 PYGO2 PPM1J DFFA OR14I1 LHX9 TEDDM1 HEATR1 GLMP PSMB4 SELENOF PRAMEF5 PBX1 ATP1A1 OR10K1 CORT DHDDS CHTOP PAX7 FPGT SWT1 NHLH1 ARMH1 IER5 HECTD3 CLK2 INSL5 UBXN10 UFC1 ITLN2 CACNA1S MFN2 CAMK1G AK5 ADGRB2 LTAP1 TSEN15 PPIAL4F AKR7L GPR3 ZBTB8B RAB3GAP2 HDGF ODF2L SLC25A34 TARBP1 RPL5 POU3F1 VAV3 SPRR1A SERPINC1 ATP6V1G3 MIGA1 CELA2A OR6F1 LMX1A S100PBP B3GALT6 LCE1E CD160 EIF2B3 AMY1B ZBED6 STMN1 TEKT2 TMEM125 SLAMF6 C1orf159 C1orf94 CYP4A22 CHI3L2 CPLANE2 TRIM33 TMEM39B SLC30A7 MEF2D FAAH TMCO4 NENF CD84 PARP1 DYNLT5 ATP1A2 NUP210L NTNG1 OPN3 USF1 C1orf56 BTBD19 PRAMEF18 RGS18 KIF14 SLC19A2 ERMAP TENT5C GNG4 ATXN7L2 CNTN2 AVPR1B ZMPSTE24 GBP5 LIX1L GLIS1 MICOS10-NBL1 SHISAL2A MTF2 NSL1 NFIA FAM177B CFHR2 NUDC TMEM201 CYB5R1 ACTL8 TRAF5 KLHDC7A PM20D1 BCL10 THBS3 S100A1 EEIG2 DIO1 OR2T33 MYBPHL LRP8 EPHB2 C1orf87 TOE1 ZMYM6 S100A6 GPR157 CPTP SASS6 RBM8A TMEM167B CELSR2 DCAF8 NPPA SGIP1 PLA2G2F COG2 PACC1 KIAA0040 PGLYRP3 CFHR5 GPATCH3 SPRR2A LZIC ST3GAL3 ZNF281 NOTCH2 OR2B11 TLCD4-RWDD3 VAMP4 PEAR1 ZNF687 HSPB7 POGK ASPM ZNF692 SOX13 PLPPR4 SPRR4 RNF207 MMP23B AMY1A GBP3 ARNT ADAR SAMD13 SFT2D2 C1orf216 PRKAB2 NIBAN1 PRRX1 THEMIS2 PIK3R3 RPF1 POGZ RGS5 PGM1 EFNA3 GJB3 DVL1 STUM OR10T2 PMF1-BGLAP DENND2C PIGR TRIM58 ZP4 ZSWIM5 HLX DTL CLCNKB TMED5 KIAA2013 SLC41A1 ALG14 OR2T6 CCNL2 BARHL2 LCE2A DDAH1 NTPCR USP33 MIER1 PDIK1L PHTF1 RIMS3 HMGCL GPSM2 DPH2 TMEM222 SPRR2F KCNA10 CA14 HPDL C4BPB NMNAT2 KCNN3 CRYZ DCAF6 TNNI3K SPRR2G NPL AKIRIN1 PFDN2 CSRP1 H3-4 TRIM45 CLSPN TPM3 ACKR1 SH2D5 HAX1 SERBP1 B4GALT2 ZBTB40 UCK2 OR4F29 RABGAP1L PBXIP1 TDRD10 PTPRC ELF3 TAS1R3 COL8A2 EGLN1 TNFAIP8L2-SCNM1 KCNQ4 TSPAN2 CLCNKA MAN1A2 PAPPA2 CFAP107 PIGV MAGOH TTC34 IPO9 WDR26 KLHDC8A CTSE KLHDC9 CACNA1E MAP3K6 CD247 RNF115 LRRN2 PAQR6 PIGC NHLH2 SMPDL3B MACO1 TSSK3 TOMM40L PEA15 SV2A ADAM15 AQP10 FLG ARTN PDE4DIP VWA1 APOBEC4 PFKFB2 CHD5 GPR161 FMO2 EPHX1 C1orf174 C1orf21 DNAJC8 GNAT2 RGS13 MYCL FAAP20 LCE3E IL6R DNTTIP2 HES5 LRRC8C PIGK LRRC8B LMO4 CELF3 ZNF684 RGSL1 ZNF670 TXNDC12 MAP1LC3C BNIPL OR2T3 LRRC47 PRKCZ SNX27 SLC25A33 AK4 EPS15 IL22RA1 S100A9 C1QA CR1 TRIM17 KAZN FYB2 C4BPA LYST LGR6 CFHR4 SMYD3 CD101 SNX7 MANEAL TUFT1 UHMK1 CD164L2 CERS2 LAMC2 FAM167B HNRNPR RBBP5 HSD11B1 SELP ASH1L TENT5B PTGFRN VHLL GNB1 ARHGEF11 FBXO2 HENMT1 AIRIM CDC42BPA CACYBP DISC1 OR6K3 LDLRAD1 RD3 OSBPL9 IL10 ERRFI1 PTP4A2 MR1 EXTL2 SERTAD4 MEX3A SPATA45 CYP4X1 LRIF1 MTARC1 OR4F3 RPTN ALPL GDAP2 SDE2 FMO5 KCNH1 RBM15 CRABP2 CDC42SE1 ARL8A OR2T34 C8A CD1D REG4 WARS2 CAMSAP2 SERINC2 CHML SLC50A1 SHISA4 PKN2 UROD MRTO4 PRAMEF2 WRAP73 CD52 DNM3 KMO TMCC2 COA6 MPZL1 MTHFR KCNJ9 MCOLN3 CCDC27 EPHA2 OR10Z1 PLA2G5 PMVK MIB2 MROH7 PGLYRP4 CD55 SMYD2 H2BC26 THRAP3 MSH4 MFSD2A RAP1A SLC44A3 ZMYM4 NVL WNT9A CELA3A GOLPH3L KPRP SLC35D1 GSTM2 RAB29 PNRC2 ESPN SLC39A1 MPZ IL12RB2 LCE1D ARHGEF19 FNBP1L ZNF683 RHBG DENND2D ANGPTL1 LMNA MAGI3 TRIM11 RAB4A ZNF124 SDHC ATPAF1 ASB17 PRKACB C1orf122 ANKRD34A PTGS2 PEX10 SZT2 MRPS15 AGT MTR NAV1 RORC DNAI3 UCHL5 TYW3 PLEKHM2 VTCN1 ALG6 CDCA8 ADCY10 KLHL27 CTPS1 RUMY1 CDK11A EXOSC10 MTOR INAVA CASQ1 TACSTD2 DISP3 RAB3B JMJD4 EPHA8 SLC16A1 BMP8A GFI1 CLCC1 PRAMEF17 OR6P1 YARS1 FAM163A PROK1 GLMN MTX1 KCNT2 YOD1 FMO3 OR4F5 CENPS-CORT VPS45 SDHB RPS6KC1 PGBD5 TRNP1 SYNC ACP6 IGSF9 AKR7A2 TMEM63A IFI6 COL24A1 PRAMEF14 METTL18 VASH2 ITPKB MYOG NBPF14 GRIK3 SHC1 CCDC185 TMEM81 CLIC4 RPL22 PEX14 GRHL3 TAF12 SLAMF1 SYT2 PYCR2 PKP1 OR2C3 OPRD1 RUMY4 AIM2 ZZZ3 FNDC7 GREM2 L1TD1 LELP1 HP1BP3 ZBTB8A CCN1 FCN3 TMEM9 PMF1 MOV10 PRAMEF6 G0S2 SLC2A5 DRAXIN TRIM67 RGS7 DDI2 NFYC XCL2 OR2T1 LDLRAD2 NIPAL3 FGGY LEPR ERI3 GORAB H3C14 E2F2 PCP4L1 TARDBP TAF13 ANXA9 ATP5PB CADM3 DPYD MKNK1 AADACL3 ZNF326 DIRAS3 SRGAP2 NRDC PTPN7 IVNS1ABP CAPZA1 TADA1 RAB42 DHCR24 LCK NASP MSTO1 TPR TMEM51 ECE1 FMOD TESK2 TIMM17A IFI44 C1QTNF12 XCL1 GATAD2B NEK7 OR2G3 PRXL2B SPMIP3 WDTC1 ANGEL2 LPGAT1 CD46 SCNN1D SPEN TMEM53 NCDN FOXE3 PHGDH HPCAL4 BEND5 RXRG OR2T29 RCC1 SDC3 RBBP4 CENPL CFHR1 EDARADD NUCKS1 GPATCH4 PPP1R8 MARK1 FCAMR LYPLA2 NUDT17 MYSM1 CD48 ACOT11 TLR5 RIMKLA RBM34 GOLT1A OR2L13 TMEM200B CCDC28B FCRL2 GPHRA EBNA1BP2 IFI16 PPIAL4G AMIGO1 HMGB4 CAMK2N1 OR10X1 DNAJC16 AJAP1 DNAH14 COX20 YBX1 TRNAU1AP ZBTB37 PRAMEF15 KCNK2 DDX59 NTMT2 TRIM63 ZNF669 OR2T8 SSBP3 ABCD3 PPP2R5A NBPF3 FSAF1 CD244 MXRA8 SLC35F3 C1orf185 MRPS14 TTF2 DHX9 RNPEP PRUNE1 EPRS1 PKLR CELA3B LRRC7 PEX11B CCT3 PADI1 CATSPERE SLC66A1 PPIAL4E DCST1 ACTN2 ATAD3C GSTM4 HAO2 CD58 LYSMD1 BTBD8 KIF21B NPPB C1orf74 SEC16B PRG4 SDCCAG8 DEDD AGL VAMP3 SSX2IP SELE COL11A1 RAB25 PRDM16 AURKAIP1 EXOC8 BMP8B LRRC42 PRAMEF4 RCOR3 BSDC1 ANKRD13C S100A5 TFB2M QSOX1 PAQR7 LCE4A GNG12 C1orf35 COLGALT2 TMEM61 AK2 ACOT7 ARID1A SCNM1 SPRR2D CYP4B1 CC2D1B MAB21L3 ACBD6 CDC73 NHSL3 IGSF21 SAMD11 KTI12 KDM4A SVBP CCDC181 GCLM NKAIN1 TNFRSF4 SLC35A3 RBMXL1 PPIAL4A TRMT13 ZBTB48 TTC24 ATF6 EDN2 TARS2 DEGS1 OR2T10 OR2M5 ANGPTL7 ALDH4A1 RERE ILF2 RWDD3 CYP4A11 PDE4B SLAMF8 CASQ2 C1orf141 CITED4 KNCN ISG15 TCEANC2 TRAF3IP3 KIF17 KCNA2 KCNAB2 AKR7A3 KIRREL1 UTS2 FCGR3A AGO4 NR5A2 MAEL GBP1 CNN3 OR2L2 DBT ACBD3 CAMTA1 CROCC ANGPTL3 SRGAP2B

Column: 41467_2018_6162_MOESM7_ESM.xlsx-4_-_Sig_CNAs-Unnamed_29
Caption: Supplementary Data 4
Genes (1184): CHRNG IL36RN ST6GAL2 C1QL2 GCA LRRTM4 DOCK10 ZSWIM2 SNED1 RNF25 AMMECR1L LRPPRC ASB18 CAVIN2 IL36B PDE6D SLC67A2 CYS1 GFPT1 C2orf78 MCFD2 IFT172 EIF2AK3 FAM161A UGT1A10 MAP3K2 CLIP4 CCDC148 PCGF1 CXCR2 UGT1A9 MDH1 DNAH7 GLB1L FAP RGPD8 CATSPERT CRYGB SNRNP27 LHCGR POTEF GALM LCLAT1 ANKRD36B RPIA CYP27C1 IL1B FNDC4 TAF1B TGFA RPS7 ITPRIPL1 GREB1 ASB1 GTF3C2 KIF1A HIBCH CREB1 HSPE1 SLC16A14 PLEKHB2 CRYBA2 HEATR5B OR6B2 C2orf15 RAB6D SLC23A3 MTLN C2orf42 AQP12B B3GNT7 SATB2 MYL1 COMMD1 PPP1R21 NXPH2 MREG TRAK2 IGFBP2 SEMA4C FN1 NOSTRIN GLS TRIB2 PREB SLC5A6 LANCL1 NMI MPV17 SNRNP200 METTL21A REG1B ARHGEF33 HOXD12 RAB10 INPP4A NBAS CCDC74B RUFY4 WDR35 PROM2 WNT10A MTERF4 IL33R FBXO41 ICA1L NCKAP1 SH3YL1 PLB1 SCN1A COBLL1 METTL5 CTNNA2 GAREM2 NRBP1 PAPOLG FAM110C MRPL19 VIL1 TFCP2L1 RBM43 C2orf80 FSHR KLHL23 FBXO11 EPHA4 HAAO PAX8 METTL8 CCDC74A DRC1 IL1R1 ATP6V1B1 TTL BOLL DDX18 TTC31 PIGF UXS1 DTNB PUS10 ANKRD39 EML6 EFR3B MAL DGUOK BARD1 MSH6 FOXN2 YIPF4 SOCS5 TNP1 PRKCE D2HGDH IHH NEURL3 BAZ2B SPATS2L SP140 NDUFAF7 CCT4 FRZB DTYMK MYO1B STK16 PID1 EVX2 RGPD2 ITGA4 ETAA1 MRPL53 HNMT GNLY SLC30A6 SLC3A1 BIN1 ATG4B MTX2 CALCRL TTN SP9 SERPINE2 DUSP2 BBS5 SLC38A11 SLC25A12 TTC7A AQP12A SRD5A2 CFLAR GAD1 TIGD1 FKBP7 TTLL4 ZFP36L2 TMEM178A RNF181 ALPI PPP1CB RND3 ZNF512 PLCL1 NUP35 ACVR2A RHOB EPAS1 ARMC9 SLC39A10 SLC20A1 LDAH GRHL1 EHBP1 BMP10 APOB PROC ATOH8 IFT54 TMEM198 RGPD4 GPR17 UGT1A4 TSN HADHA SPATA3 OLA1 TMEM214 CNNM3 SESTD1 COPS8 CCNYL1 UBE2E3 LNPK UGT1A6 RDH14 ARHGEF4 ATP5MC3 DYNC2LI1 CDKL4 PCARE ANKRD36 HSPE1-MOB4 ALK PRADC1 KCNF1 ANO7 CHRND RANBP2 SPP2 RNF103-CHMP3 SMYD5 DNMT3A LRRTM1 CYRIA ID2 PNPT1 TIA1 WDSUB1 TRIP12 CAMKMT RGPD5 SANBR MSH2 OST4 SLC9A2 FOXI3 AGAP1 NMS DUSP11 OXER1 CXCR4 KCTD18 MITD1 CMPK2 LAPTM4A SP100 ANKZF1 UBE2F RFX8 RAB1A LIPT1 SLC35F6 NBEAL1 NIFK LBH SOX11 RAPGEF4 TANC1 PLEKHA3 ACP1 PRLH PSMD14 DRC11 NDUFB3 RAB6C MFSD2B WBP1 GCKR KCNH7 SLC9A4 CD28 PSME4 SFT2D3 PLEKHM3 XIRP2 RPL37A RPRM WDFY1 MALL ARHGAP25 FZD7 ZNF514 C1D CRIM1 G6PC2 NRXN1 SPHKAP CCT7 UNC80 EIF2AK2 ITGA6 GRB14 FER1L5 LYG2 CAPG TACR1 ITSN2 GBX2 SCLY FEZ2 SNORC CDC42EP3 CDCA7 CGREF1 RAD51AP2 SLC4A5 LYPD6 DGKD MARCO ACOXL FKBP1B OR6B3 KCMF1 APLF STON1 CDK15 WDPCP RAMP1 TMSB10 BOK PRKD3 GIGYF2 ADCY3 KRTCAP3 MEMO1 REEP1 FLACC1 TMEM185B NTSR2 EPCAM ITGAV CD8A SLC1A4 POMC ECEL1 ALMS1 TRAPPC12 AOX1 ATAD2B PSD4 CALM2 CKAP2L PTCD3 TFPI EIF4E2 RNF103 KLF11 INSIG2 LRATD1 MSGN1 RAB17 CHPF NAGK MAP2 CNGA3 PCYOX1 FAHD2B UBXN4 TMEM177 ANKRD30BL DNAJC5G MXD1 HOXD3 SULT1C4 NDUFA10 CFAP36 THADA EML4 PLEKHH2 STK39 TMEFF2 NOTO SDC1 WIPF1 NEMP2 POLE4 HOXD1 ARPC2 ABCG5 TMEM37 GPR45 SLC19A3 KRCC1 CRYGA KCNS3 HS6ST1 FASTKD1 KLF7 TP53I3 RHBDD1 PPP1R7 AUP1 HOXD8 TMEM182 ZRANB3 NDUFS1 NPAS2 UGT1A5 WNT6 TXNDC9 B3GNT2 LRP1B CCNT2 EEF1B2 ACMSD MARCHF7 AGBL5 PNKD ERCC3 KLHL29 NMUR1 ERLEC1 CNPPD1 IKZF2 ATIC PREPL MAP4K4 PFN4 HOXD11 HECW2 GPBAR1 SOWAHC ELMOD3 SFXN5 NRP2 PLCD4 KHK NFE2L2 ZAP70 SERTAD2 DNAJC27 SPC25 CSRNP3 GPC1 PNO1 FAM168B AAK1 VPS54 COL4A3 LBX2 PTPRN TMEM169 CIRSR SOS1 NAT8 GPN1 GTF3C3 ARID5A ADGRF3 C2orf72 PMS1 NCAPH CRIPT TSLIG3A TTC27 CD207 ORC2 PDCD1 SLC5A7 STRADB SSB REG3G GEMIN6 COL6A3 MRPL44 FABP1 TUBA4B PPM1B KCNE4 MFF CCDC150 NCK2 PTPN4 PELI1 RAB3GAP1 USP39 CIAO1 WDR33 PRKAG3 MOB4 IMP4 GALNT13 CAD VWA3B IL36A GALNT3 PLA2R1 ZFAND2B NEB SCTR CCDC141 WDR54 MBOAT2 XRCC5 IL36G ORMDL1 SMYD1 INO80B EPB41L5 NEU4 DUSP19 RBM44 PDIA6 PRKRA SIX3 CASP8 MSTN RAPH1 LTBP1 MRPS9 ALPG RASGRP3 SLC66A3 SCRN3 ASXL2 CLEC4F ABCG8 MTA3 ALKAL2 ACKR3 VAMP8 ZNF2 UGT1A1 DES PIKFYVE SPMIP9 GLI2 ATP6V1C2 REV1 CIMIP2C PPP4R3B SF3B1 MERTK USP40 IDH1 AGXT SMARCAL1 TRPM8 EN1 VMA22 LOXL3 PDE1A PTH2R CYP1B1 IL18RAP ORC4 TUBA3E PTRHD1 NUCLEOLIN SPAST HSPD1 NYAP2 NFU1 TET3 UGT1A7 TRABD2A NABP1 CMKLR2 PROKR1 SULT6B1 CLHC1 ASPRV1 PPIG PPP1R1C GCC2 METAP1D SULT1C2 DPP10 FAM171B PXDN SPR CARF FBLN7 HTR2B TEX44 MATN3 ST3GAL5 MARS2 R3HDM1 BMPR2 MYCN ACVR1 RETSAT CAB39 RALB IL1RN CXCR1 SNX17 CPO MAP3K19 RTN4 PPIL3 CACNB4 TEX261 ADRA2B CTDSP1 STK11IP EFEMP1 CHST10 CHRNA1 ZNF385B ACTR2 COA5 CUL3 GPD2 ADAM23 ICOS POLR1B SPOPL DNAJB2 MYT1L MZT2A PCBP1 ZC3H15 HAT1 AFTPH ATL2 EMILIN1 BCL11A ANKMY1 TTC32 ATG16L1 MTIF2 C2orf81 SCN2A TMEM17 BUB1 IL18R1 NAB1 GPR75 RNPEPL1 THUMPD2 DAW1 MDH1B FANCL MOGAT1 CCDC88A KCNJ3 CCDC93 SNRPG FOXD4L1 CLK1 SUCLG1 HS1BP3 TPRKB PPM1G ASTL ACSL3 LIMS1 GALNT14 SLC11A1 PRR21 HOXD9 TTC21B ARL6IP6 TMBIM1 ANTXR1 COPS9 SPATA31H1 CATIP POU3F3 ANKRD53 SRSF7 ITGB1BP1 SLC4A1AP NT5C1B GCFC2 PSMD1 HES6 RBM45 DARS1 NOP58 EMX1 SFTPB HTRA2 MYO3B QTMAN COL4A4 FTCDNL1 MARCHF4 PTPN18 TSGA10 ABHD1 STK17B NHEJ1 SLC4A10 STAT1 CRYGC WDR12 MAT2A ING5 SGPP2 TMEM150A PRR30 EHD3 DNAJC10 RHOQ MPP4 AGPS TNFAIP6 TSPYL6 HOXD4 TUBA4A RSAD2 COLEC11 TUBA3D LY75 WDCP TGOLN2 RTKN ABCA12 DNER SMPD4 STPG4 CIB4 CIMIP5 MAPRE3 CYBRD1 GORASP2 NEU2 FIGN SPTBN1 GPR148 ATF2 TSLIG2 VSNL1 SEMA4F FIGLA LYG1 REL DDX1 CFC1 GTF2A1L BABAM2 NOL10 DNAH6 EDAR ATP6V1E2 PUM2 DCTN1 MAP3K20 MZT2B NLRC4 LRRFIP1 TIMCC FBXO36 TMEM163 CDK5R2 DCAF17 STRN IFIH1 DPY30 GAL3ST2 LPIN1 RPE CERKL SRBD1 RGPD1 USP34 SLC30A3 UBXN2A HNRNPA3 ODC1 LGALSL ATG9A SCN3A LONRF2 ASNSD1 TRIM54 RGPD3 BOLA3 ILKAP IMMT IL36R WDR43 VIT ANXA4 ARHGAP15 RPL31 MRPS5 IWS1 EIF5B CIMIP6 ACTR3 SF3B6 SAP130 UNC50 RPS27A SLC35F5 KCNK12 MAB21L4 SH3BP4 RBMS1 NCOA1 EIPR1 NCKAP5 CASP10 POTEE HNRNPLL TGFBRAP1 MCEE VAMP5 SLC4A3 XPO1 CNOT9 KLHL41 PHOSPHO2 THAP4 ADD2 MRPL33 KLHL30 KDM3A CHAC2 IFT70A UGGT1 TRIM43B SP5 PKP4 M1AP ECRG4 SNTG2 IAH1 OTOF CERS6 CFAP210 IRS1 ASIC4 LMAN2L ANKAR MMADHC LYPD1 CYP20A1 KIF3C MBD5 PJVK SP140L TBR1 ADAM17 GYPC RGPD6 FAHD2A MOB1A SP3 RIF1 CCDC138 B3GALT1 RBKS RABL2A TYW5 CTLA4 PKDCC CPSF3 ROCK2 KANSL1L PPP3R1 NGEF HOXD10 UGT1A3 PHOSPHO2-KLHL23 FEV CAPN10 CEBPZ MFSD6 WDR75 DNAAF10 SPRED2 MRPL35 FZD5 TNS1 ZNF513 ABCB11 INHBB GALNT5 CREG2 TANK PLGLB1 AGFG1 GGCX ARL5A SCN7A SPEG HJURP KANSL3 ZC3H8 MRPL30 GKN1 DHRS9 KIF5C RNF149 CCDC142 TPO HDAC4 OSR1 ESPNL HOXD13 LY75-CD302 CRACDL GPR155 FARP2 TRMT61B ALPP MTHFD2 C2orf66 TMEM87B SPAG16 FAM228A VAX2 TRIM43 CFAP221 ANKRD23 CHN1 DAPL1 PRSS56 CENPA CPS1 STARD7 NPHP1 EGR4 PEX13 PLEK OTX1 EPC2 CD302 ATRAID GPR39 SCG2 CAPN13 RAB11FIP5 INO80D CENPO DIS3L2 SUMO1 PLGLB2 DPP4 FASTKD2 ABI2 C2orf76 COX7A2L SPDYA TWIST2 CD8B DYTN OSBPL6 ALS2 TBC1D8 CHCHD5 KIDINS220 QPCT GMCL1 THNSL2 PECR PTMA ASAP2 RNASEH1 CEP68 INPP5D CHMP3 DEMA1 OTOS SP110 GPATCH11 HDLBP ACTR1B ZNG1B PDK1 SGO2 FHL2 RMDN2 TMEM18 FBXO48 FAM124B KCNIP3 CNOT11 IL38 BZW1 SLC8A1 GPR35 DNPEP OSGEPL1 CYP27A1 GPR55 COQ10B BIRC6 IGFBP5 AFF3 CNTNAP5 PASK LIMS2 RESP18 NEUROD1 NPPC ALLC SEPTIN10 DPYSL5 UBR3 PGAP1 ACYP2 MEIS1 CNNM4 TOGARAM2 PDE11A HADHB TMEM131 HPCAL1 SUPT7L INPP1 ZEB2 MGAT4A GDF7 COL5A2 GCG VRK2 SH2D6 HYCC2 FAM117B SCN9A SAG ASB3 STK36 UCN COL3A1 UGT1A8 PAX3 KCNG3 ACTG2 CYTIP MORN2 STAMBP DBI DHX57 ARL4C MOGS IL1A ZNF142 CYP26B1 FAM178B SLC40A1 LRP2 HK2 SH3RF3 ANKRD44 ITPRID2 NIF3L1 DOK1 IL1R2 EVA1A CFAP65 AMER3 YPEL5 LIMS3 RFTN2 POLR2D C2orf68 PER2 CRYGD MLPH UGP2 ABCB6 INHA E2F6 FMNL2 MCM6 IL37 AKAP19 CWC22 ACVR1C TMEM237 LCT SULT1C3 STAM2 ITM2C DQX1 FSIP2 DLX2 CCDC85A ANAPC1 NR4A2 UPP2 ERBB4 EIF2B4 COPS7B ZNF804A ADI1 CLASP1 SMC6 GPR75-ASB3 PAIP2B OBSL1 STAT4 DLX1 SELENOI STK25 PARD3B MYO7B REG3A ZDBF2 RMND5A CCL20 BCL2L11 EXOC6B POLR1A SIX2 PRPF40A GMPPA GKN2 EFHD1 YWHAQ TCF23 RETREG2 ITGB6 ZNF638 TCF7L1 XDH TMEM127 PDCL3 COX5B TLK1 REG1A STON1-GTF2A1L CAPN14 GULP1 FARSB CCDC121 GPAT2 AAMP CFC1B FOSL2 DYSF C2orf69 DUSP28 KYNU TEKT4 MPHOSPH10 USP37 ERMN THSD7B GEN1 ZC3H6 KCNK3 BCS1L TLX2 MAP4K3 KCNJ13 NT5C1B-RDH14 VWC2L STEAP3 DYNC1I2 AP1S3 MGAT5 RRM2 TM4SF20 CNRIP1 LYPD6B RNF144A ACADL
